Paper: PMC3148653
Gene lists read by software from the paper's tables and supplementary files (Rummagene). Names were converted to human gene symbols, whatever the organism studied; row order is not kept.

Column: v1.xml-TABLE_1-Gene
Genes (10): ADAMTS1 APOBEC3A ATF3 BCAS3 CDK9 CYP1B1 GPRC5A IGF2 PSCA ROR1

Column: v1.xml-TABLE_3-Unnamed_0
Genes (11): ADAMTS1 APOBEC3A ATF3 BCAS3 CDK9 CYP1B1 GPRC5A IGF2 PSCA PTGS2 ROR1
